Source: Rummagene, which extracts columns of genes from supplementary tables. Genes are given as human symbols even where the study used another organism, and not in the table's order.

Genes (19): UBE2N, SOX4, SIRT1, PAK2, PRKAR2A, CDK6, GAPDH, MYC, PPP1R12A, UBE2I, PRKACB, PPP2R2A, PPM1A, SPC25, PRKACA, RAPGEF1, CREBBP, ACTA2, CCND1
Column: mmc1.docx-1-Genes

Genes (9): E2F1, MYC, CCND1, GAPDH, SPC25, SIRT1, AKT1, CDK6, PRKACB
Column: mmc1.docx-2-Antibodies

Paper: PMC11849203
